Paper: PMC5678081
Source: Rummagene, which extracts columns of genes from supplementary tables. Genes are given as human symbols even where the study used another organism, and not in the table's order.

Column: 41598_2017_14913_MOESM3_ESM.xlsx-Hoja1-Unnamed_2
Caption: respectively. All gene expression data from the RNA-seq analysis is provided in Supplemental Data **S3**  Supplemental Data S5
Genes (2468): FMO3, TMEM120B, NAA50, NUP50, TSLIG3B, MRPS2, CNKSR1, PSMA1, ING3, GFRA3, SLC67A2, PIGO, PLEKHF2, DHX36, CYP8B1, NOL10, PI4KB, PNPLA8, EZR, XRCC5, TNRC18, POGLUT2, INTS8, MSMO1, CLPTM1, ENTPD6, TIMELESS, MRPL21, COPS8, USP10, SLC39A10, TOMM40, C3, YIPF3, SLC4A2, HIBCH, FAXDC2, FN1, NDUFB4, HYAL2, BNIP1, CCT6A, DHX37, STXBP5, GLMN, THUMPD3, ACTR3, SEH1L, CUL2, PSMC2, BRD1, WDR4, TSC22D3, AMPD3, MCTS1, MARS2, PRDX2, MTR, BMAL2, IDH2, ACAT2, UBE2L3, WFS1, CS, IRS2, GSPT1, HSPD1, MTUS2, PDCD2, USP32, NDUFA3, FZR1, ATF6, KAT2B, DYNC1H1, SPIDR, WARS2, SLC26A11, BECN1, LDHD, ERCC6L, TMPO, COL1A1, PLEKHA5, RPL26L1, DDX18, PSMC3, NAP1L4, FOXO4, RNF34, AURKAIP1, ATP5IF1, TIAL1, SIRT5, IPO11, DNAJA3, KATNA1, TFR2, DNAJB9, FGA, DDX39A, EPG5, TRMT2A, RNASEH2A, PSMA6, AMY2B, ALDH3B1, BARD1, XPNPEP3, FKBP9, LAS1L, HAO2, GLOD4, PLCB1, ZBED4, POLR3A, SUMO3, SLC23A1, MRPL46, TIPRL, CAPN15, CCNG2, RPL22, TBL2, RWDD4, AFDN, HMOX1, UMPS, PSMC6, LMAN2L, CDK1, KTN1, FGB, RCBTB2, TIMM10, RANGAP1, SLCO2A1, CYBA, UPP2, ATP5F1A, IHH, FGFR2, TXNDC5, COMMD3, RGL2, JARID2, DPH6, FTCDNL1, CEACAM4, EFL1, DCTN6, PSMD6, POGLUT1, SLC6A8, HSCB, USO1, VMP1, ATRN, RAP1GDS1, STAB2, DPM3, RIN1, ADAM22, ITPA, CHCHD4, CCDC51, RPS10, MCM9, GAPDH, PBLD, SLC6A4, MTERF1, ETHE1, HIPK3, MARCKSL1, WDHD1, UTP14A, TONSL, ETFB, GPKOW, HOMER1, GINS3, SMC4, NUP35, DDX19B, MRPS14, COG7, CNTN2, FN3KRP, NCAPD2, SHC2, EXOC3L1, AGTR1, CAMTA1, DUSP2, AGPS, TUBB4A, CCDC126, NCDN, SLC2A5, ANKMY2, DUSP18, SYNE3, INIP, UHRF1, EFHC2, MIPEP, ZC3H10, EIF2AK2, NPEPL1, POLR2G, RPL38, PSME3, SLC6A11, DPCD, SMAP2, TMPRSS6, AK4, CLCN3, MON2, PHF19, TAOK2, FAM32A, XPO5, EIF3B, MASP1, GMDS, G6PC1, ATP5F1B, HCCS, LIPG, ERAP1, GLRX3, SARNP, PRCP, MRPS9, ZNF185, CPO, IP6K2, IDI2, PTGES, PPM1E, POP1, PTCD3, ENOPH1, CHMP5, NUF2, GLRA2, ZBTB49, UBE2T, HSD17B12, WARS1, AOC3, MICU3, EMC9, NCAPD3, GFRA1, COPG2, CCNI, SLC16A12, DMGDH, SPI1, RRP1, MTSS1, EIF2B3, RAE1, TRNT1, MICB, GATAD1, SRPRB, RANBP6, MAPK6, KLF11, METTL15, SLC25A19, IARS1, HLX, TMEM147, PHF7, PGAM1, TLNRD1, FLOT1, TERT, LDLR, CIDEB, INSR, PREP, RIOK2, MFN1, PAXIP1, PHYH, SETD3, EIF2S2, SHISA4, ANK1, EI24, TUBG1, FSTL1, TFE3, RINT1, MOSPD1, NARS2, HECTD1, RNF216, DDIT4, HBM, GCSH, NCAPG, PUS3, MORF4L1, GMPPB, MMS19, LAP3, SLC41A2, COQ5, SLC43A2, NUDT9, SEC63, COPS2, GALNT5, NSMAF, OTUD7A, SLC25A20, PSMA8, AIDA, DPM1, CYP2J2, PGD, CHTF18, COMTD1, EIF2B1, SLC35F5, CDK13, DIS3, RTCA, AXIN1, XRCC4, PPIF, SF3A3, CFP, LRRC59, STYX, TXNDC11, SCUBE2, PRRG1, TMED9, BRIX1, PSMD4, KIF5C, MAFF, FASTKD1, COX4I1, AKAP17A, FANCD2, RRM2, OSTC, RRP9, HYKK, CRYZL1, TMED3, CTDSP2, KCP, PDXK, PARP1, NUS1, EIF4G1, PRICKLE1, PGGT1B, MAP1S, AACS, SSR1, AHCY, SHCBP1, TNKS, OXA1L, VAMP8, SEC61A1, MYH10, PDIA2, MTREX, MYH14, PPP3CC, IDH3A, CHID1, KNTC1, MARCHF4, IGFBP1, LAGE3, CEP250, ALDH1L1, ALG3, AMD1, KLHL24, NKAP, MOGS, FABP12, IKBKG, ZFR2, TBL3, FAM114A1, UGT2B17, SNRPD3, RIOX2, ABHD11, POP4, PNPLA3, DHX35, LIG1, VPS35, TXNDC12, FABP2, SLC25A36, PTN, LECT2, SRRT, OPRD1, PSMC4, WIPF3, RCSD1, CDC123, ASPG, DCLRE1A, DEDD2, BICD2, USP4, MAPK14, PMP2, SMARCD1, ATP2A3, EEF1D, RPL29, COX5B, APOO, DCUN1D5, RAD23A, MSRB1, DBNL, ST7, GTF2H1, ASMTL, F9, ANKIB1, MRM3, ALOX15, QPCTL, CREB3L3, GHR, CARM1, MVD, TXNL1, BNIP3L, SNRPD2, AGPAT5, A2ML1, TMPRSS2, SLC25A40, GALE, NPM3, UTP20, ARMC6, SF3B3, MAPT, NOMO3, NDUFAF7, PPARA, PSMG1, PDSS2, GYG1, SPTLC1, CFHR1, FCGRT, FBXW12, IL1RAP, EIF3CL, HEPACAM2, TYMS, CACNG7, MAT2A, ELAVL1, FAM114A2, PGM2L1, TCEA3, RABGGTB, PABPC4, UGGT1, TUBA1C, QTRT1, CHST15, NSDHL, AMY1B, PYY, SRSF9, SLC35B4, CISH, LHPP, NUP54, ADH1A, MRPL28, ZMAT5, B2M, MTTP, NUDT21, ZRANB1, CFI, NPRL2, EED, SLC38A3, MDM2, TRIM47, KIF2C, PDLIM1, GCH1, CTDSPL, ULK1, AAR2, GMPS, ATM, DLAT, THNSL2, POLE2, PHF5A, FIGNL1, PIPOX, HMGCS1, PLD1, OPTN, GCDH, MYBL2, PDF, DCTN1, CACYBP, TTC4, SYPL2, TMEM41B, MMAA, FBXL3, DDX47, NPAS2, ID3, ZPR1, MGST2, UTP3, SIGLEC1, CHD1L, ITGBL1, APCS, WDR6, TOP2A, VAC14, TJP2, RIOK1, PRG4, GNPAT, BRCA1, ACOT4, UTP23, FCF1, WDR90, PDCD6, ZFAND5, PRMT3, SERPINA11, ATP4B, FNDC3B, DNA2, GSAP, PPP1R3B, ZZEF1, CFHR2, CDC42, SAE1, ASNS, COMP, CARS1, PINX1, CA3, CERT1, CRIP2, DENR, PBX2, ADIPOR2, SUMO4, RPS8, DCAF8, TCF19, YWHAB, CPSF1, TIMM13, DPP3, ESF1, MRPS22, RBM8A, PGAM5, PDSS1, LENG8, KCMF1, ACER2, NUDT14, EIF3G, HMCN1, NFKB2, RSL24D1, HIP1, BAZ1B, FITM2, FBN1, PUS1, MRPL54, RGS6, DENND5B, FUT9, HAT1, GAREM2, DDX24, TXN2, TWF1, FGF1, CCDC47, C9, ACSL1, BCAT2, UBA5, ZNRF2, MTHFR, NME3, RNF121, MYZAP, DNAAF4, CYP20A1, TACO1, ATXN2L, ARAP3, YIPF1, NCLN, EPS8, JUNB, PARP2, GET3, TCP11L2, ZBTB20, SHE, METTL13, OLAH, CDH2, DBR1, GINS2, LTBP4, USP40, MAD2L1, NUP62CL, NOVA2, NPAT, PRKCZ, FGG, NCBP2L, F7, COPB1, ZMPSTE24, MTMR3, HSPA5, CXADR, SPARCL1, LTA4H, MTX2, PIGS, UCP1, SLC33A1, B4GALT7, SLC35A4, MRPS17, GPCPD1, ERC1, HPDL, VCP, CDKAL1, MRPS27, YARS1, HYOU1, VDAC2, LRRC28, TMX2, TFRC, MAN2A2, ANAPC4, AEBP2, PRODH2, RPL28, CDH3, NUPR1, PMPCA, CCNK, CCNDBP1, OGDH, GGA1, EGFR, EXOSC2, DHDDS, SERINC3, SERBP1, PDIA4, LPA, MEN1, SNRPA, HAO1, PPP1CA, ZBTB26, KHNYN, EIF2AK4, PAH, EGR1, MYL11, DPH2, UCK1, PMS2, APP, HMG20A, TP53BP1, KLHL22, EGLN1, SUCLA2, GARRE1, TM9SF2, ORC5, IRF2BP2, TLK1, MINPP1, CIC, ETNPPL, CERS2, PLAA, ASB8, BNIP3, ATP2A2, ANK2, RNMT, CRYZ, DHX40, SRPK1, PDE1B, PSMD11, PPAN-P2RY11, TATDN3, CACTIN, URB2, TARBP1, RPL5, VMO1, TMEM97, LRPPRC, SNRNP200, TUBB1, DDX49, FANCG, C1QTNF2, UTP18, CHORDC1, GINS4, PCNX3, GRN, MAST2, TLR5, GSTCD, RAD51, NCKAP1, ASTL, PRPF19, RNF103, SPR, CST2, IQGAP2, DYRK3, DCBLD2, GMPPA, ACP7, TSPAN15, POLR2H, HPF1, GPAT2, UFD1, HDAC6, LSG1, IMPACT, CIP2A, RBBP8, MFAP4, CTNND1, FPGT, ATF7IP, TMF1, HSPE1, SYMPK, BSDC1, BLMH, SKIC2, KIF4A, NDUFV2, FMO4, UCHL3, SERPINB13, MCM7, HSP90B1, MAF, DZIP1L, SVEP1, JMJD1C, HCFC2, CORO1A, NADK, TMX1, SNRPD1, NAA25, MYO1D, HSPA9, LAMC1, ABHD14B, SEPHS1, DNASE2B, SREBF2, NOL8, UBASH3B, PPRC1, IMMT, ADAMTS13, PHLDB2, SCAMP4, GORASP2, BRCA2, RIF1, P4HB, ASXL2, PRPF4, IER2, MRPS23, PRPF40A, WDR18, BFAR, CHD2, EBP, RPF2, TTLL11, HP1BP3, CSMD3, TOE1, SIDT2, TMEM82, LUC7L2, LIPA, DNAJA4, SLC6A6, TRIP13, CITED4, SYVN1, CARTPT, SH3BP5, TAOK1, PIN1, UFC1, SFXN4, PDIA6, CALU, ACSF3, ZC3H4, LZTS2, ZWILCH, GJA1, RECQL, TMEM208, NIFK, FDFT1, COPS3, DGKZ, SAAL1, RPL19, RIN2, F10, TNKS2, TMEM126B, NT5DC2, DCAF1, LONP1, PKMYT1, CKB, LSR, PRSS2, EBNA1BP2, CDCA7, PRR5, HS3ST3A1, POLA2, DCK, FANCB, C8B, ADSL, GFUS, CORO1C, MAP1LC3B, CHAF1A, WDR46, CYB561D1, RFC3, TRAM1, CALD1, C1RL, QSOX1, STIP1, KCNC4, NAT10, HLA-DRA, NFKBIA, SUFU, CCT8, TMEM242, FASTKD4, DPP7, POLA1, KANK1, IDH3G, APEX1, PPIL3, IAH1, SKIL, SEPHS2, OAF, UBXN1, ERLEC1, TSLIG1, BAZ2B, HARS1, USPL1, EIF2B5, ESCO2, FUCA2, WSB2, PPM1A, XPA, TRAIP, RPL24, FUBP1, SEC13, FAT2, PARVA, ALG2, DDX21, COPZ1, CAMLG, DAAM1, PSMG2, FLOT2, ITGA2B, PPP5C, RPA1, RAB26, OGFOD1, KNG1, RBBP4, FARS2, RNF114, ACOT11, BUB3, SFXN5, ORC4, FBXO25, PSMD5, CKAP2, NPLOC4, RPL27A, GRID2IP, MRPS30, SLC25A45, SEL1L2, DUSP14, SEC11A, GOLT1B, SHMT1, CETP, SMARCAD1, STRA6, TOR3A, CPSF6, ARSG, MOSPD2, GALK2, LAPTM4B, MYBBP1A, CTTN, STAT2, C7, NOTCH3, EDF1, PROS1, ZIC3, BUD23, TSLIG3C, PPID, RPL36A-HNRNPH2, DNMT1, DGCR8, RMND1, ATXN10, TPRG1, METTL14, EIF4EBP2, ZMYND8, SRGAP2, CSDC2, ADNP2, IQSEC1, OSBP, WAPL, EIF3J, SNRPB2, HMBS, CTNNBL1, SLC11A2, SELENOK, SSRP1, TSR1, LAMB1, FANCA, UNC45A, PGM2, AGFG2, CEL, GFM1, L2HGDH, CELA1, CDC45, RTEL1, TJP1, SPG21, MCM5, DOLPP1, ANKS6, GRAMD1B, RXRB, SLC25A44, RNF13, PROC, LPIN1, CDC16, CHAC1, NUTF2, POLD3, MIS12, ARHGAP11B, SNX14, RBM34, RETREG2, MICOS10, DIS3L2, FBXW2, MYLIP, PDXDC1, IPO9, CYC1, MPP1, ALG5, BSN, PLEKHO1, PSMD13, NR0B2, TOMM22, TECR, ORC3, PWP1, MAPRE1, TTC27, GFER, RPS6KB1, RDM1, RPS18, SSC5D, TTK, SLC8A1, COL6A1, EXOSC10, HDAC8, MAPK15, ECI2, LDHC, PSMB3, ABCC11, MRPL27, RUVBL1, NNT, PEX19, TOMM20, ZFP36L2, RPS19, PAM16, JAM2, CNNM1, POLR2C, TMEM151B, RABIF, BHMT, BCL6, DUT, USP14, SLC35D2, MAGOHB, KMT2E, EIF4B, NSFL1C, ACADSB, UQCC2, DAB1, SLC25A5, DNAH5, ATP6V1C1, TRMU, TMEM69, G6PD, TP53I3, TDO2, ELF2, WDR12, CNDP1, LETMD1, EP300, MCM3, CTPS1, HHLA2, TUBA4A, KTI12, MSH2, CRELD2, TIMM17A, RFK, SEC22B, CPSF3, SOAT2, KIDINS220, ATP5F1E, ARK2C, MYT1, UBE3A, QDPR, FKBP4, ADRB2, BOP1, LRRC8D, AP2A2, POLR1C, PSMD7, DUS1L, EIF5B, KRT6B, RECK, TGM2, KRT34, MRPS6, ALG6, GPT, SLC2A11, TNPO3, EIF2B4, ACVR2B, FAM43A, RPL30, SSBP1, TFB1M, TSN, RB1CC1, TARDBP, RMI2, MND1, LMNB2, MUTYH, ZFP36, EXOSC6, LYAR, CHAC2, DIP2C, NXF2B, PRXL2B, BAG6, MYT1L, PTPN3, FABP3, SHKBP1, KRT72, ELP2, AKR1A1, COQ4, ACOX1, ACAN, NMRK2, MRPL57, TRMT5, OPA1, TK1, TUBGCP5, AOX1, DOT1L, METAP2, TIMM22, ASNSD1, GLB1L, RP2, DERL1, KPNA2, IFI44, ARFGEF1, DNAJC11, ZFYVE1, STT3B, CTSV, SIPA1L2, GPNMB, LRRC40, CDK8, ARHGEF26, RBX1, UBR7, PPP1R11, CYP46A1, PRDX1, UNC79, CENPF, TMEM135, SEC31A, CARS2, SLC66A3, ABCE1, RBMY1J, MRPL4, HPX, ARID4B, NAXD, NEBL, MRPL14, EFTUD2, GUF1, RPL21, RAB34, HERPUD2, UBE2N, WDR1, PFN2, TMEM14C, MTG2, MFSD2A, CDC23, ETF1, RCBTB1, FASN, GUSB, GPAA1, NIP7, NUP37, MAP2, SGK3, TECPR2, TSPAN6, HLCS, DDX55, NHERF4, HCLS1, COX15, ZC3H7A, NDE1, ABCF1, XKR5, CYP51A1, PDIA5, DNAJC15, POMP, FOS, SLC46A1, EEF1E1, SET, GNPNAT1, MSH3, C1QTNF5, NUDT1, NUP155, HMGB1, POLR3K, GPATCH2L, NATD1, C1QBP, LBR, TRMT1, RBP2, MFN2, USF3, ZBTB16, BTBD6, CCT2, BMS1, RPS12, ILF2, MBOAT7, NHLRC2, AR, PPM1G, CNOT11, PRP4K, SEPTIN6, ZNF277, FBXL2, DESI1, TARS3, TXNIP, GOLGA1, SMARCB1, RAN, UTP15, MYOM3, NAE1, HK1, IMPDH2, ENDOU, FOXK1, NWD1, BCS1L, IFI27, COPS4, CABIN1, SLC35A1, ARHGEF25, ESYT2, HAUS6, CYP1A2, TERF1, KYAT3, DIMT1, TDP2, PSAPL1, NDC1, PDK4, NCAPG2, EXOSC8, ADCK5, SPP2, MRPS25, HNRNPM, ATG2A, PRIM2, ILDR1, NUP153, UBLCP1, ANAPC1, RAB27A, ASS1, RASSF5, HAUS1, METTL21A, YPEL3, PDCD11, SLC4A7, TYW5, ADH6, MOV10, AKR1B1, VRK1, UQCRH, RPS29, APRT, GLS2, PPM1K, MPI, PLPP1, DSCC1, MMP19, EIF4E, SNRPA1, ZNF598, DHX33, PMVK, RAD54B, RNF215, GALNT7, CTRB2, RGMA, RIPK4, RFC2, IPO4, GEMIN4, MCEE, CIAPIN1, TRUB1, NAA38, SRP68, UGGT2, SACM1L, YWHAG, EIF4G3, RTCB, GTSE1, PDZD8, EPHX1, ACKR3, ATAD2, KIF13B, CBR4, SERINC1, TOM1, KRT18, NSF, SESN2, ABCF3, GDPGP1, MAP3K12, SIGIRR, CENPI, TMUB2, DHX15, TIMCC, GRPEL1, PTGES3, KAT6B, CIBAR1, PGBD4, C1QC, ZNF367, PSMD3, NUAK1, ARHGEF38, GCLC, AFG1L, NOP58, SLX9, GFPT1, CETN3, TXNDC8, MCM6, GORASP1, SMYD3, UCN3, PPA1, GCLM, EIF3L, PHOSPHO2, NOC2L, COPA, ACBD7, API5, PSMG3, SF3A2, PDE2A, DEPDC4, FANCI, MTUS1, NIPSNAP2, OLFM1, GAR1, ARHGAP45, AARS2, ZMIZ2, MVP, SLC22A7, MRPL44, TMEM209, RPAP1, FDPS, SAMD13, RNF2, AFG2A, YDJC, CKS1B, IARS2, RIDA, NMT1, NME1, PSMD1, CPA2, CTRC, MGA, MEPCE, SLC35D1, ANO5, FBXW7, RBM24, CD81, TMEM106B, IMMP1L, LYPLA2, EDEM1, MID1, CLEC19A, KAZN, RRM1, SLC2A9, GPAM, DGKK, ACADS, XPO1, TIMM8A, MAFB, PSMB2, TIMM8B, DOHH, HEXD, TXNDC15, SESN1, MAP1LC3A, DHCR24, SCO1, OGFOD3, ITPR3, SDHAF4, WDR59, PRMT1, HPN, DOK1, NPC1, POLE, RFC5, ATP4A, ANAPC5, MRE11, PCID2, TDG, MRPL15, VTN, MRPL45, PCYT1B, CORO7-PAM16, BLTP3B, ERLIN2, TBX2, HSD3B7, DDX31, PDHA1, MTX3, KRT20, USP16, UPF3B, RTP2, THOC5, COL24A1, FBXL6, DTYMK, CDK4, CHEK2, CYP26A1, IL1R2, STX7, TMEM79, LDLRAP1, PAIP2, FBXO45, MTX1, GADD45B, SMDT1, GZMA, METTL4, SLC39A1, TOMM70, ASF1B, ACTC1, MYH13, ABT1, ASPDH, PPP1R3C, RTN4RL1, NUDT19, PRORP, C6, CNOT9, HM13, CCNC, SLC30A5, SRSF7, CYP7A1, ARB2A, MCM4, POM121L2, MYL1, PUS7, NDUFAF3, ACTR1B, ADK, RPL7L1, APTX, NOTCH2, POLK, C8G, MRPL1, ME1, CRPPA, HUWE1, NIPSNAP3A, SLC47A1, DRG1, UBA7, TMUB1, USP29, SLC25A48, SH2D3A, G3BP1, LDAH, PIGU, THEM6, RRP12, MTERF2, SENP5, ABCA12, TP53INP2, COPB2, TM9SF1, TPM1, MORC4, RPN1, SLC7A6OS, MRPL42, SKA2, ATR, AHSA1, DGAT2, SLC25A42, PSMA5, RPS17, DR1, ABCD3, IFRD1, ATAD3C, LIPT1, CLDN18, FAHD1, PATL1, TYW3, B3GAT3, TOP1, PDE4D, URB1, CROT, PNPT1, HDAC1, VAV2, LARP4, TRAPPC6B, STX10, SEC23B, COX5A, THEM4, NOP2, SUSD5, PAIP2B, ARRDC3, ZMYND11, TMCC3, UBP1, BACH1, SLC22A16, PSAT1, ZFAND4, CTRB1, NAA35, KMO, RPL23, LSM2, TFCP2L1, DMBX1, KCNJ10, PTGDS, MMS22L, TIMMDC1, RAB11B, LRBA, CAPZB, NADSYN1, PER2, CSKMT, MRPS16, ABCB8, DDX17, PRMT5, VPS26B, PYCR2, CLASRP, CDCA7L, SMC2, SLC43A1, NPAS4, ABHD5, TICRR, DDX1, APOOL, ZC3HC1, AIMP1, TMEM51, TRMT61A, FLAD1, ACTR3C, PYDC1, ELL, PCNA, PFKL, MRTO4, APOD, MVK, POLD1, TIMM50, ARNT, PHB2, GAMT, CANT1, PYGM, ADAM17, NSUN2, UTP4, UNKL, PAK2, HNRNPAB, USH1C, RPS21, USP8, C2, SURF4, CHMP2A, CENPVL1, CYP24A1, UBE4B, PITRM1, MAPKAPK2, CASKIN2, DSC3, RDH14, FAM8A1, AP2A1, E2F7, PUM1, NASP, EVI5, UCHL5, SNED1, HEATR1, SLC16A13, DNAJC21, GCN1, SEC31B, NANS, RPL15, NRDC, DRG2, THOC3, RFC4, SOX9, UBA1, TYMP, PRKAG1, SGK1, COL10A1, SPIN2B, EHD1, TUBGCP4, COPS6, TOX4, CCNYL1, HAUS5, LAMP1, COA7, CSE1L, CYB5B, PRPF38B, RNF19A, ASH2L, GOT1, NXNL2, HPS5, PRKN, PSMD2, CCNA2, UTP6, CHEK1, FGD4, CFAP45, RBM38, FASTKD5, KPNA1, STRADA, ACBD3, RDH11, ATP2A1, MSH6, PMM1, APOF, ST3GAL5, RUVBL2, TMEM177, FDX1, GBA2, LMAN1, STYK1, BMPR1A, CEP164, MRPS35, PGM3, CEBPZ, POC1B, TTYH2, HNRNPK, LSM3, FYCO1, ABCC2, SLC38A4, RPS26, UGP2, PRPF31, TMEM70, DDIT3, TSLIG3A, MRPL17, PIK3CG, TICAM2, RPUSD4, KLHDC4, ARVCF, SIL1, KPNB1, NBAS, EPB41, AMOTL2, ZNFX1, RERE, PPIE, CRP, PCSK5, BAG1, PROX1, RBM4, NOL6, C1D, PPARD, HSD17B7, SNAP23, MRPS15, GADD45G, RPL22L1, RER1, MBD2, CPT2, APOH, CTRL, ZP4, SERHL2, CNFN, GYS1, NCAPH, NR2F6, FGL2, GALNT16, TUBB, SLC1A2, SMIM8, CLN6, RRAGC, MRPL37, HAPLN4, HEATR6, RRBP1, FETUB, GANAB, ATF4, C5, MYDGF, UBXN2A, TMED10, MKI67, FRK, ADGRL4, ELAC2, MAF1, MFGE8, POU4F2, PNPLA7, CBX7, POFUT2, GET4, PROZ, HBG2, KHSRP, OTUD5, NANP, PEX10, ANXA3, EIF4EBP3, GEMIN5, KDM6B, SC5D, PDK2, SGTA, PNPLA2, BANF1, PSMD14, VPS13B, PLK2, PCBP1, MCM10, TUBA1B, RALGDS, CHAF1B, EMC1, CALCOCO1, FEN1, MGAT1, DDX11, ADGRL2, SLC35B2, SLC26A2, PCYT2, CSTF1, FAM120A, VASN, MPC1L, MRPS18A, FBRSL1, HSPA14, NR5A2, PCMTD1, NEDD1, SHMT2, PM20D2, FNBP4, PRMT9, SETD7, IL13RA2, CHURC1-FNTB, ULK2, SAT1, AARS1, PRPF8, HBB, INTS7, ATPAF2, SNU13, MRPL32, COX7A2L, SLC25A26, ARHGAP17, DCAF11, TMEM43, PAK1IP1, PPIL1, GLOD5, ATOSA, NBR1, MRPL22, TRRAP, PRIM1, EML4, SP4, CHTF8, CCZ1B, CCDC88C, CLPTM1L, MRPL47, LPIN2, PDS5B, BCAS2, LRWD1, HELZ2, PSMA2, DCAF13, UBQLN4, PBRM1, CDC6, SCAF11, PLA2G3, N4BP3, LSP1, SLBP, ALDOA, CEP131, USP5, BMP1, GAS6, SQLE, GTPBP8, HSPA4, NECAP1, TMEM38B, TCAIM, NPM1, DEGS1, GNL3, NDOR1, XRCC6, ANP32A, SI, KIF22, PRDM4, KLHL4, CDT1, COQ10A, RPP40, CLGN, CHCHD3, EEF1AKMT2, DDX3Y, HBP1, SLC13A3, MAN2C1, NDUFAB1, SYNCRIP, MRPL41, XDH, JUN, TEX261, PGAM2, LASP1, DDX5, DPP9, CA5B, BAMBI, ISYNA1, FBLL1, SLC25A38, MRPS21, RPS7, MIGA2, ALAS2, HDAC10, APOA4, NUP107, METTL2B, NFKBIE, PUSL1, CDK5, LDHB, AARSD1, ACSS2, NSUN5, AQP7, PHB1, PRF1, STXBP6, RIOK3, CDK2, WDR3, ANP32B, TUBGCP2, ABCA1, SRP72, REV3L, STAP2, ANAPC11, CPA1, STRAP, CPA3, CAPN14, GCGR, MAGI1, IL2RG, PNP, DDX56, H1-0, PGAP1, ODC1, AAAS, ARHGAP27, PARP4, ACACA, DHX30, CLNS1A, STOM, H1-6, COX19, PIGT, NDC80, PPIG, HJV, HAUS3, ANK3, KGD4, MRPS34, COQ8A, KIT, DENND11, RNF145, MAP3K4, PLD3, XPOT, USP38, KIF2A, UBA3, NT5DC4, SEPSECS, SLC35B1, PRXL2A, TMED1, MOGAT2, PSMD8, ARMC1, CYP2U1, SSB, COG5, C1GALT1, ABCF2, DNMT3A, SLC2A1, CDV3, NCBP1, RWDD2B, HNRNPF, FKBP2, AZU1, PSG6, APLNR, RGPD2, SALL1, CENPT, USP39, PRELID1, OMA1, SRRD, MTPAP, TBC1D9B, SLC39A9, SYNGR2, AKT1S1, CYP2W1, LAMTOR5, WEE1, PPA2, SNRNP27, LONP2, PELO, YBX1, METTL1, NUDC, RTTN, NME4, FECH, MTHFD1, NTAQ1, MESD, PDCL3, EXOSC4, PSMD10, SELE, VARS1, PPP4C, NAA15, SNX1, SAMD8, KDELR2, SREK1, SF3B4, RREB1, DMXL2, VMA21, PIEZO1, SMARCAL1, GADL1, EXO1, INS-IGF2, BUD31, CNIH1, GRAMD1C, RCC1, SWAP70, IMP4, MYO6, TBCEL, CRYM, RHOT2, NOM1, SNX25, ZNRD2, PSMC1, OXR1, PENK, YIF1B, SLC1A3, DIABLO, FAT1, BHLHE40, RSL1D1, NUB1, FUS, ARRDC2, SMARCA1, LRRC58, INSM1, NUP133, COX4I2, FGFR4, SLC30A7, SAMM50, PPP1R2B, CCDC134, TIMM10B, COL1A2, LOC102724594, AGXT, OPLAH, SLC39A7, CCDC43, ATP8A2, TNRC6C, ANOS1, TSFM, XRN2, NDRG1, ERRFI1, MOSPD3, RBM39, DVL1, YWHAQ, STOML2, CPQ, CCNE2, MANF, NKAIN2, SMPD4, SPC25, LSS, MYH11, GINS1, PTRH2, RPLP2, PASK, CLSPN, RFC1, UGT1A10, MRPL9, MRPL34, CDC42EP5, ACTL6A, STARD5, PLXNA2, AFF4, KSR2, PUM3, ETNK1, WDR77, UBAC2, ADPGK, AP2S1, IFI35, PPIH, ANTKMT, ATP13A1, CDC25B, PGA5, TIMM44, HECA, NCOR1, ZFTRAF1, GPX4, LAPTM4A, SULT2B1, NUP43, CFD, ZMYM4, RBM5, NUP85, HEATR3, SLC5A7, FAAP100, CMPK1, PTGES2, DDX54, ELAPOR2, ACACB, FRYL, MIOX, CNEP1R1, CHCHD5, ATP2B1, SRP14, CLDN5, TCF4, PSMA4, CHRFAM7A, TTLL12, GRAMD2B, SNRNP40, TMEM63B, MMGT1, AHCYL2, DBN1, BSG, PACC1, MRPL38, WDR36, CIT, EEF2K, PTPRU, WDR5B, AMACR, HPSE, TRIP12, ELOVL5, MCM3AP, PHACTR4, MYO19, AQR, CNP, STOML1, PTGR1, MAP3K8, ZNF503, PAOX, DYNLL1, TMEM186, SFR1, PPAT, TUBA4B, AGXT2, UBE2G2, GRSF1, ORC2, SMYD5, CEP85, GLS, SQSTM1, PSMB1, UBAP2, DHCR7, DNMT3B, TMEM33, NUP93, MYO7B, NCAPH2, GSTA1, MUC5B, RIMS1, MFSD11, TSTD1, AP1M1, AP1M2, BCO1, MRPL3, SRSF3, TAX1BP1, ERP44, E2F8, CDC14B, GLO1, ACSL4, SCFD1, CYGB, MRPL18, NEMP1, SNAP25, FKBP14, SEC24C, MST1, TEF, SLC46A3, EMC6, SLC22A14, TIMM23B, RNPS1, SLC16A2, TRAF3IP3, PSMC5, DNAJB11, CSNK2B, ATAD5, CLTCL1, ACTR8, NT5DC1, SEC61G, FKBP5, LGALS8, WDR26, CCPG1, TCP1, MARK3, TRMT1L, DSCAM, KIF5B, MCM2, CCT5, DAP3, NELFA, URM1, RPA2, THG1L, CHP1, GPHRA, GFM2, GPN1, MTFMT, DTL, FAM107A, TRAP1, LARS1, AQP10, HOOK2, THOC1, EPRS1, APEH, RAB9B, DUSP1, EAF2, RABGGTA, F8, SAYSD1, NSA2, CLUH, BCDIN3D, NARS1, NFXL1, ERO1A, CCNT2, PACS2, MRPS10, PYGL, CDADC1, PGLYRP2, PITPNB, FCGBP, ORC1, GUCY2D, GPR180, PROM1, NAT9, MMP9, CALCB, PGLS, PDHB, TOP2B, ARHGEF39, DPH5, PDHX, POLD2, MRPS18B, FABP7, CIRSR, PSMD12, GAP43, WDR75, RNF181, PTPRO, ZNF395, UBE2M, KIF15, SLC17A9, GRWD1, LIPI, NR1H3, DNAJC2, HIF3A, DAD1, HBZ, MAGT1, MRPS31, MIX23, H2AC21, HADHA, SLC25A43, TBCK, ELOVL6, OCIAD1, CAND1, MDH2, SF3B5, RPN2, PISD, RANBP1, SAFB, EMC3, ATPSCKMT, USF2, SOCS2, PREB, ATL3, CSNK2A1, SMARCA4, REXO2, TM7SF2
